Paper: PMC11426013
Gene lists read by software from the paper's tables and supplementary files (Rummagene). Names were converted to human gene symbols, whatever the organism studied; row order is not kept.

Column: 12964_2024_1828_MOESM2_ESM.xlsx-Sheet1-gene
Genes (12): IL1B, TNF, LDHA, SLC2A1, PFKFB3, TIMP1, PKM, HK2, IL6, MYC, PFKM, CXCR4
